Paper: PMC7951565 (part 1 of 3)
Gene lists read by software from the paper's tables and supplementary files (Rummagene). Names were converted to human gene symbols, whatever the organism studied; row order is not kept.

Column: mmc2.xlsx-SARS-CoV-2-ChIRP_huh7_5-name
Caption: 163 (Vero E6) and 229 (Huh7.5) host factors were bound to the SARS-CoV-2 RNA (**Table S2**)  Table S2. Mass spectrometry data for viral proteins and host proteins with mean enrichment ≥ 1 in SARS-CoV-2 ChIRP-MS datasets, related to Figure 2
Genes (1165): A1CF, AARS1, AASS, ABAT, ABCF1, ABHD10, ACAD10, ACAT2, ACBD3, ACIN1, ACLY, ACP1, ACSL4, ACTA1, ACTG1, ACTN1, ACTN3, ACTN4, ACTR1A, ACTR2, ACTR3, ADAR, ADH5, ADRM1, ADSL, ADSS2, AGL, AGO1, AGR2, AHCY, AHSA1, AHSG, AIMP1, AIMP2, AIP, AK1, AK3, AKAP8L, AKR1A1, AKR7A2, ALAS1, ALB, ALDH1A1, ALDH1A3, ALDH3A2, ALDH7A1, ALDH9A1, ALDOA, ALDOC, ALKBH1, ALKBH5, ALYREF, ANKS1B, ANP32E, ANXA1, ANXA11, ANXA2, ANXA3, ANXA4, ANXA5, ANXA7, AP1G1, AP1M1, AP3M1, APEX1, APMAP, APOBEC3B, APOE, APRT, AQR, ARCN1, ARF3, ARF4, ARG1, ARHGAP5, ARHGDIA, ARIH2, ARL1, ARPC2, ARPC4, ASCC2, ASS1, ATG3, ATIC, ATP2A1, ATP2A2, ATP5F1C, ATP5PB, ATP5PD, ATP6V1E1, ATPAF2, ATXN10, ATXN2L, BAG4, BCAM, BCAP31, BCAS2, BCAT2, BCCIP, BCKDHB, BCLAF1, BIN1, BKGD, BLMH, BLVRB, BPHL, BPNT1, BUB3, BZW1, BZW2, C1QBP, CA3, CACYBP, CALM3, CALML3, CALU, CAMK2D, CAND1, CANX, CAP1, CAPRIN1, CAPZA1, CAPZA2, CAPZB, CASP14, CAT, CBR1, CBR4, CCAR2, CCDC47, CCS, CCT2, CCT3, CCT4, CCT5, CCT6A, CCT7, CDC37, CDC40, CDC42, CDK1, CDK11A, CDK18, CDK5RAP1, CDSN, CDV3, CELF1, CEP290, CEP41, CFL1, CHCHD2, CHD1L, CHD2, CHMP2A, CHMP4A, CHMP4B, CHORDC1, CHTOP, CIRBP, CKAP4, CKB, CKM, CKMT2, CLIC1, CLTC, CMPK1, CNBP, CNDP2, CNN2, CNN3, CNOT1, CNOT11, CNOT2, COASY, COPA, COPB2, COPE, COPG1, COPZ1, COQ5, COQ8A, CORO1B, CORO1C, COX5A, CPA4, CPNE1, CPNE3, CPOX, CPSF1, CPSF2, CPSF4, CPSF6, CPSF7, CRAT, CRKL, CRNKL1, CSDE1, CSE1L, CSK, CSNK2A1, CSRP1, CSRP2, CSTA, CSTF1, CSTF2, CSTF3, CTBP1, CTSD, CUL3, CYB5B, DAD1, DARS1, DAZAP1, DBI, DBN1, DCD, DCPH1, DCTN2, DCXR, DDI2, DDOST, DDRGK1, DDX1, DDX17, DDX18, DDX19A, DDX21, DDX23, DDX39A, DDX39B, DDX3X, DDX47, DDX5, DDX50, DDX6, DERA, DERL2, DERPC, DFFA, DHCR24, DHCR7, DHX15, DHX38, DHX9, DIABLO, DIS3, DLST, DMD, DNAJA1, DNAJA2, DNAJB1, DNAJC7, DNAJC8, DNAJC9, DNLZ, DNM2, DPYSL2, DRG1, DSC1, DSC3, DSG1, DSTN, DTD1, DTYMK, DUSP3, DUT, DYNC1H1, DYNLL1, EBP, ECHDC3, EDF1, EEF1A1, EEF1A2, EEF1B2, EEF1D, EEF1E1, EEF1G, EEF2, EFTUD2, EIF1AX, EIF2A, EIF2S1, EIF2S3, EIF3A, EIF3B, EIF3C, EIF3E, EIF3F, EIF3G, EIF3H, EIF3I, EIF3J, EIF3L, EIF3M, EIF4A1, EIF4A2, EIF4A3, EIF4B, EIF4G1, EIF4G3, EIF4H, EIF5, EIF5A, EIF5B, EIF6, ELAVL1, ELMOD2, ELP1, ENO1, ENO3, EPPK1, EPRS1, ERH, ERMP1, ERP29, ERP44, ESYT1, ETF1, EWSR1, EXOSC6, EXOSC7, EZR, FABP1, FABP5, FAHD2A, FAM120A, FAM50A, FARS2, FARSB, FASN, FDFT1, FDPS, FEN1, FGG, FIP1L1, FKBP11, FKBP1A, FKBP3, FKBP4, FLNA, FLNC, FMC1, FMR1, FSCN1, FUBP1, FUBP3, FUS, FXN, FXR1, FXR2, G3BP1, G3BP2, GAMT, GANAB, GART, GATB, GATD3, GBP1, GCLM, GCN1, GDI2, GEMIN5, GFPT1, GIGYF2, GIPC1, GLRX3, GLRX5, GLUD2, GLUL, GMPS, GNB1, GNB2, GOLPH3, GORASP2, GOT1, GPD1, GPI, GPKOW, GRPEL1, GSDMA, GSK3B, GSPT1, GSR, GSS, GSTO1, GSTP1, GTF2I, H1-4, H3C15, HACD3, HADH, HAGH, HARS2, HAT1, HBB, HBS1L, HDAC1, HDGF, HDHD3, HDLBP, HECTD1, HELZ, HGD, HIBCH, HMGB1, HMGB2, HMGCS1, HMGCS2, HMGN1, HNRNPA0, HNRNPA1, HNRNPA2B1, HNRNPA3, HNRNPAB, HNRNPC, HNRNPD, HNRNPDL, HNRNPF, HNRNPH1, HNRNPH2, HNRNPH3, HNRNPK, HNRNPL, HNRNPLL, HNRNPM, HNRNPR, HNRNPU, HNRNPUL1, HNRNPUL2, HSD17B10, HSD17B4, HSP90AA1, HSP90AB1, HSP90B1, HSPA1B, HSPA4, HSPA5, HSPA8, HSPB1, HSPBP1, HSPH1, HTATIP2, HUNK, IARS1, IDH1, IDH3B, IDH3G, IDI1, IGBP1, IGF2BP1, IGF2BP2, IGF2BP3, IL36G, ILF2, ILF3, IMMT, IMPA2, IMPDH2, IPO9, ISCA1, ISOC1, ISOC2, IST1, JAGN1, JPT2, KHDRBS1, KHSRP, KIAA1210, KIF13B, KIF1B, KIF21A, KIF2A, KIF2C, KIF5B, KLC1, KLHL17, KLHL41, KPNA2, KPNA4, KPNB1, KRT13, KRT18, KRT25, KRT4, KRT6A, KRT76, KRT78, KRT8, LARP1, LARP4, LARP4B, LARS1, LASP1, LDHA, LDHB, LDHC, LETM1, LGALS3, LGALS7, LIAS, LIG3, LIN28B, LMAN2, LMNA, LMNB1, LPP, LRRC59, LSG1, LSM12, LSM14A, LSM14B, LUC7L, LUC7L2, LYPLA2, MACROD1, MAGEB2, MAGOHB, MAP2K2, MAP4, MAPK1, MAPRE1, MARS1, MARS2, MAT2A, MATR3, MBNL1, MCM2, MCM3, MCM4, MCM5, MCM6, MCM7, MDH1, MDN1, ME2, METAP1, METAP2, METTL15, MGST1, MID1IP1, MIF, MIPEP, MKI67, MLEC, MLF2, MMAB, MOCOS, MOV10, MRM2, MRPL1, MRPL11, MRPL12, MRPL24, MRPL37, MRPL38, MRPL39, MRPS26, MRPS30, MRPS9, MRTO4, MSH6, MSI1, MSI2, MSN, MT-CO2, MTHFD1, MTIF2, MTOR, MTREX, MTTP, MVD, MVK, MYBPC2, MYH1, MYH10, MYH14, MYH2, MYH7, MYL1, MYL3, MYOM1, MYOM2, MYOZ1, MYRFL, NAA15, NACA, NAGS, NAMPT, NANS, NAP1L1, NAP1L4, NAPA, NAPG, NARS1, NCBP1, NCOA5, NDUFA12, NDUFA5, NDUFA6, NDUFAF3, NDUFS2, NDUFS8, NDUFV2, NES, NFXL1, NHERF1, NIPSNAP2, NLE1, NLN, NME2, NME6, NMT1, NOMO1, NONO, NOVA1, NPEPPS, NPM1, NQO1, NSFL1C, NSUN4, NT5C3A, NUCLEOLIN, NUDC, NUDT21, NUDT5, NUFIP2, NUP43, NXF1, OCLN, OGFR, OLA1, OSTC, OTUB1, OXSM, P4HB, PA2G4, PABPC1, PABPC4, PABPN1, PAFAH1B3, PAICS, PAIP1, PAPOLA, PAPSS1, PARK7, PARP1, PCBP1, PCBP2, PCBP3, PCMT1, PCNA, PCYT2, PDCD6, PDCD6IP, PDE4A, PDIA4, PDIA6, PDLIM1, PEBP1, PELO, PFKM, PFN1, PGAM1, PGAM2, PGD, PGK1, PGM1, PGM2, PGRMC1, PHB1, PHB2, PHGDH, PHPT1, PIN4, PIP, PITRM1, PKM, PKN2, PKP1, PKP2, PLIN2, PLIN3, PLRG1, PNN, PNO1, PNP, POF1B, POLDIP3, POLR2B, PON2, POR, PPA1, PPIA, PPIB, PPID, PPP1CA, PPP1CB, PPP1CC, PPP1R7, PPP2CA, PPP4C, PPP6C, PQBP1, PRDX1, PRDX2, PRDX4, PRDX5, PRDX6, PREP, PRKACB, PRKAR1A, PRKAR2A, PRKCSH, PRKDC, PRKRA, PRMT1, PRP4K, PRPF19, PRPF38A, PRPF8, PRPS1, PRRC2A, PRSS3, PRXL2A, PSAT1, PSMA1, PSMA3, PSMA4, PSMA6, PSMA7, PSMB1, PSMB2, PSMB3, PSMB5, PSMC1, PSMC2, PSMC3, PSMC4, PSMC5, PSMC6, PSMD11, PSMD12, PSMD13, PSMD14, PSMD2, PSMD3, PSMD4, PSMD5, PSMD6, PSMD7, PSME1, PSME3, PSMG1, PSPC1, PSPH, PTBP1, PTBP3, PTGES2, PTGES3, PTGR1, PTPN1, PUF60, PUM1, PUM2, PURA, PURB, PUS1, PVALB, PYCR2, PYGL, PYGM, PYM1, QARS1, QDPR, QKI, QRSL1, RAB10, RAB11A, RAB14, RAB1A, RAB1B, RAB2A, RAB5A, RAB5B, RAB5C, RAB6A, RAB6D, RAB7A, RAB8A, RACK1, RAD23B, RALY, RAN, RANBP1, RANGAP1, RARS1, RARS2, RAVER1, RBBP4, RBBP7, RBFOX2, RBM12, RBM12B, RBM14, RBM22, RBM26, RBM3, RBM39, RBM4, RBM45, RBM47, RBM4B, RBM8A, RBMS1, RBMS2, RBMX, RBMXL1, RBPMS2, RCC1, RCN2, RDH11, REEP6, RHOA, RHOC, RIPOR1, RNH1, RNMT, RNPS1, RPL10, RPL10A, RPL11, RPL12, RPL13, RPL13A, RPL14, RPL15, RPL18, RPL18A, RPL19, RPL21, RPL22, RPL23, RPL23A, RPL24, RPL26, RPL27A, RPL28, RPL29, RPL3, RPL30, RPL34, RPL36A, RPL37A, RPL4, RPL5, RPL6, RPL7, RPL7A, RPL8, RPL9, RPLP0, RPN1, RPN2, RPS10, RPS11, RPS12, RPS13, RPS14, RPS15, RPS16, RPS17, RPS18, RPS19, RPS2, RPS20, RPS23, RPS25, RPS26, RPS27A, RPS28, RPS3, RPS3A, RPS4X, RPS5, RPS6, RPS6KA3, RPS8, RPS9, RPSA, RRBP1, RRM1, RTCA, RTCB, RTN4, RTRAF, RUVBL1, RUVBL2, S100A11, S100P, SAE1, SAFB, SAFB2, SAP18, SAR1A, SARNP, SARS2, SBDS, SCAF8, SCCPDH, SCFD1, SEC22B, SEC24C, SEC61B, SEC63, SELENOO, SEPTIN11, SEPTIN2, SEPTIN6, SEPTIN7, SEPTIN9, SERBP1, SERPINB1, SERPINB6, SERPINH1, SET, SF1, SF3B1, SF3B3, SF3B4, SFN, SFPQ, SFXN1, SH3BGRL3, SHMT1, SIRT3, SLC25A1, SLC25A11, SLC25A13, SLC25A3, SLC25A5, SLC25A6, SLC30A1, SLCO2A1, SLIRP, SLTM, SMARCA4, SMG1, SMG6, SMG8, SMS, SMU1, SND1, SNRNP200, SNRNP70, SNRPA, SNRPA1, SNRPB2, SNRPC, SNRPD1, SNRPD2, SNRPD3, SNRPE, SNRPF, SNRPN, SNU13, SNW1, SNX5, SOAT1, SORD, SPAG17, SPATS2L, SPR, SPTAN1, SPTBN1, SPTLC1, SQSTM1, SRI, SRP14, SRP54, SRP72, SRP9, SRPRB, SRRM2, SRSF1, SRSF10, SRSF11, SRSF2, SRSF3, SRSF5, SRSF6, SRSF7, SRSF9, SSB, SSBP1, SSR3, SSR4, SSRP1, ST13, STAT1, STAU1, STAU2, STIP1, STMN2, STOML2, STRAP, STRBP, STT3A, STT3B, STX7, SUB1, SUGP2, SUGT1, SULT2A1, SULT2B1, SUMO2, SURF4, SYMPK, SYNCRIP, SYNE2, TACO1, TAF15, TAGLN2, TALDO1, TARDBP, TARS1, TARS2, TBCB, TBCE, TCERG1, TCP1, TDRD3, TECR, TERF2IP, TES, TFAM, TGM2, TGM3, THOC2, THRAP3, TIA1, TIAL1, TIPRL, TJP2, TKT, TLN1, TMCO1, TMED10, TMEM109, TMEM33, TMEM40, TMPO, TNNT3, TNPO1, TOMM22, TOMM34, TOMM70, TOP1, TPI1, TPM1, TPM2, TPM3, TPM4, TRA2A, TRA2B, TRAM1, TRIM28, TRIM71, TRIP10, TRMT1, TRMT10C, TRMT112, TRMU, TSLIG3A, TSN, TTN, TUBA1B, TUBA1C, TUBB, TUBB2A, TUBB2B, TUBB3, TUBB4B, TUBB6, TUBB8, TWF1, TXN, TXNDC5, TXNL1, TXNRD1, U2AF1, U2AF2, U2SURP, UBA1, UBA2, UBA5, UBAP2, UBE2D2, UBE2K, UBE2L3, UBE2M, UBE2N, UBE2V1, UBP1, UBXN1, UCHL1, UGDH, UGP2, UHRF1, UMPS, UPF1, UQCRFS1, USO1, USP10, USP5, USP7, VAPA, VARS1, VASP, VAT1, VBP1, VCL, VCP, VDAC1, VDAC2, VDAC3, VIL1, VIM, VIRMA, VPS35, VTA1, WARS1, WBP11, WDR1, WDR12, WDR33, WDR5, XAB2, XPNPEP3, XRCC5, XRCC6, XRN2, YARS1, YBX1, YBX3, YLPM1, YTHDC1, YTHDF1, YTHDF2, YWHAB, YWHAE, YWHAG, YWHAH, YWHAQ, YWHAZ, ZC3H15, ZC3H7A, ZC3HAV1, ZC4H2, ZCCHC3, ZFR, ZNF326, ZNF638, ZNF749, ZNF787, ZSWIM8

Column: mmc2.xlsx-SARS-CoV-2-ChIRP_veroE6-name
Genes (548): AASDHPPT, ABCE1, ABCF1, ACAA2, ACIN1, ACLY, ACTC1, ACTR2, ACTR3, ADAR, AGO2, AHCY, AHNAK, AHSA1, AIMP2, AKAP8, AKAP8L, AKR1A1, AKR1B1, AKR7L, ALDH1A1, ALDOC, ALYREF, ANP32B, ANXA1, ANXA11, ANXA4, ANXA5, ANXA6, ANXA7, API5, APOBEC3F, APOBEC3G, ARCN1, ARHGAP1, ARHGAP23, ARHGDIA, ARPC1B, ATP5F1A, ATXN10, ATXN2, ATXN2L, BAZ1A, BCLAF1, BDH2, BLVRA, BPNT1, BTF3, BUB3, BZW1, CACYBP, CAD, CAPG, CAPN1, CAPN2, CAPNS1, CAPRIN1, CAPZA2, CAPZB, CBR1, CCAR2, CCT2, CCT3, CCT4, CCT5, CCT6A, CCT7, CDC37, CDK2, CDK6, CDKN2AIP, CDV3, CELF1, CEP290, CHTOP, CIRBP, CKAP5, CLIC4, CLTC, CLUH, CNBP, COPA, CORO1B, CORO1C, CPNE3, CPSF3, CPSF6, CPSF7, CRIP2, CROCC, CRYZ, CSDE1, CSE1L, CSRP1, CTPS1, CTTN, DAP3, DARS1, DAZAP1, DBN1, DBNL, DDX1, DDX17, DDX39A, DDX39B, DDX3X, DDX3Y, DDX42, DDX5, DDX6, DHX15, DHX30, DHX36, DHX9, DIS3, DNMT1, DPYD, DPYSL3, DRG1, DSTN, DYNC1H1, EDC3, EDC4, EDF1, EEF1A1, EEF1A2, EEF1D, EEF1G, EFHD2, EFTUD2, EIF2A, EIF2S1, EIF3A, EIF3B, EIF3C, EIF3D, EIF3E, EIF3F, EIF3G, EIF3I, EIF3L, EIF3M, EIF4A1, EIF4A2, EIF4E, EIF4G1, EIF4H, EIF5, EIF5B, ELAVL1, EMD, ENO1, ENO3, EPRS1, ERAL1, ERH, ESD, EWSR1, EZR, FAM120A, FAM120C, FAM50A, FARSB, FASN, FBL, FEN1, FKBP4, FLII, FLNA, FLNB, FLNC, FMR1, FSCN1, FUBP1, FUBP3, FUS, FXR1, FXR2, FYTTD1, G3BP1, G3BP2, G6PD, GALK1, GARS1, GART, GCN1, GDI1, GDI2, GFPT1, GIPC1, GMPS, GNB2, GPI, GRB7, GRSF1, GSK3B, GSPT1, GSTP1, GTF2I, H1-2, H1-3, HAT1, HDGF, HDLBP, HKDC1, HNRNPA0, HNRNPA1, HNRNPC, HNRNPD, HNRNPDL, HNRNPH1, HNRNPH2, HNRNPH3, HNRNPL, HNRNPM, HNRNPR, HNRNPU, HNRNPUL1, HSD17B2, HSP90AB1, HSPA2, HSPA4, HSPA8, HSPB1, HSPH1, IGF2BP2, IGF2BP3, ILF3, INF2, IPO5, IPO7, IQGAP1, KARS1, KHDRBS1, KHSRP, KIF5B, KLC2, KPNA2, KPNB1, KRT15, KRT73, KTN1, LANCL1, LAP3, LARP1, LARP4, LARP4B, LASP1, LGALS1, LGALS3, LMNA, LONP1, LRBA, LRRC47, LRRC59, LSG1, LSM14A, LUC7L, LUC7L2, LUC7L3, MAGOH, MAP1B, MAPK1, MAPRE1, MAPRE3, MAT2A, MBNL1, MCM3, MCM5, MCM7, MDH1, METAP2, MICALL1, MIF, MKNK2, MOV10, MRPL37, MRPS30, MRPS5, MRPS7, MRPS9, MSH6, MSI2, MSN, MTHFD1, MTIF2, MTREX, MYADM, MYEF2, MYH10, MYH9, MYOF, NAA15, NANS, NAP1L1, NAP1L4, NAPA, NAPRT, NARS1, NCAPD2, NCBP3, NCOA5, NF2, NLE1, NMT1, NPEPPS, NPM1, NRAP, NSFL1C, NUCLEOLIN, NUDC, NUDT21, NUFIP2, NXF1, OLA1, OR5AK2, PA2G4, PABPC1, PABPC4, PABPN1, PAFAH1B1, PARP1, PCBP1, PCM1, PCNA, PCYT2, PDCD6IP, PDE12, PDIA6, PDS5A, PEG10, PELO, PFKP, PFN1, PGAM4, PGD, PHGDH, PHYHIPL, PLEC, PNN, POLDIP3, PPP1CA, PPP1CB, PPP1CC, PPP2R1A, PRDX6, PRKDC, PRMT1, PRPF19, PRPF40A, PRPF6, PRPF8, PRPS2, PSMC2, PSMD11, PSMD2, PSMD5, PSPC1, PTBP1, PTBP3, PTCD3, PUF60, PUM1, PUM2, PURA, PURB, PUS1, PYM1, QARS1, QKI, RACK1, RALY, RAN, RARS1, RAVER2, RBFOX2, RBM10, RBM12B, RBM15, RBM25, RBM26, RBM3, RBM39, RBM45, RBM47, RBM4B, RBM8A, RBMS1, RBMS2, RBPMS, RCC1, RCC2, RCOR2, RNF213, RNH1, RNMT, RO60, RPA1, RPL10A, RPL5, RPL8, RPLP0, RPS16, RPS23, RPS3, RPS3A, RPS4X, RPS5, RPS6, RPSA, RRBP1, RRM1, RTCA, RTCB, RTRAF, RUVBL2, S100A4, S100A6, SAFB, SAFB2, SARNP, SBDS, SCIN, SEPTIN10, SEPTIN11, SEPTIN2, SEPTIN7, SEPTIN9, SERBP1, SERPINH1, SF1, SF3A1, SF3B1, SF3B2, SF3B3, SFPQ, SHFL, SHMT1, SLTM, SMARCA5, SMC2, SMC4, SND1, SNRNP200, SNRNP70, SNRPA, SNRPB, SNRPD2, SNRPD3, SORBS3, SPATS2L, SPTAN1, SPTBN1, SQSTM1, SRBD1, SRP14, SRRM1, SRRM2, SRRT, SRSF1, SRSF12, SRSF2, SRSF3, SRSF4, SRSF5, SRSF6, SRSF7, SRSF9, SSB, SSRP1, ST13, STAT1, STAU1, STAU2, STIP1, STRAP, STRBP, SUGP2, SUGT1, SUPT16H, SYNCRIP, TAF15, TAGLN2, TBCB, TBCD, TBL2, TCP1, TES, TGM2, THRAP3, THUMPD1, TIA1, TIAL1, TKT, TLN1, TMEM209, TNPO1, TPI1, TPT1, TRA2A, TRA2B, TRIM25, TRIM28, TRIM56, TSLIG3B, TUBA1A, TUBA1C, TUBB6, TXNL1, U2AF2, UBA1, UBAP2L, UBR4, UGDH, UPF1, UPP1, USO1, USP14, VARS1, VCL, VCP, VIM, VTA1, WDR1, XPO1, XRCC5, XRCC6, XRN2, YBX3, YLPM1, YTHDC1, YTHDF2, YTHDF3, YWHAB, YWHAG, YWHAH, YWHAQ, YWHAZ, ZC3H4, ZC3H7A, ZC3HAV1, ZC3HAV1L, ZCCHC3, ZFR, ZNF326, ZNF385B, ZNF438, ZNF638

Column: mmc2.xlsx-SARS-CoV-2-ChIRP_veroE6-gene
Genes (539): AASDHPPT, ABCE1, ABCF1, ACAA2, ACIN1, ACLY, ACTC1, ACTR2, ACTR3, ADAR, AHCY, AHNAK, AHSA1, AIMP2, AKAP8, AKAP8L, AKR1A1, AKR1B1, AKR7L, ALDH1A1, ALDOC, ALYREF, ANP32B, ANXA1, ANXA11, ANXA4, ANXA5, ANXA6, ANXA7, API5, APOBEC3F, APOBEC3G, ARCN1, ARHGAP1, ARHGAP23, ARHGDIA, ARPC1B, ATP5F1A, ATXN10, ATXN2, ATXN2L, BAZ1A, BCLAF1, BDH2, BLVRA, BPNT1, BTF3, BUB3, BZW1, CACYBP, CAD, CAPG, CAPN1, CAPN2, CAPNS1, CAPRIN1, CAPZA2, CAPZB, CBR1, CCAR2, CCT2, CCT3, CCT4, CCT5, CCT6A, CCT7, CDC37, CDK2, CDK6, CDKN2AIP, CDV3, CELF1, CEP290, CHTOP, CIRBP, CKAP5, CLIC4, CLTC, CLUH, CNBP, COPA, CORO1B, CORO1C, CPNE3, CPSF3, CPSF6, CPSF7, CRIP2, CROCC, CRYZ, CSDE1, CSE1L, CSRP1, CTPS1, CTTN, DAP3, DARS1, DAZAP1, DBN1, DBNL, DDX1, DDX17, DDX39A, DDX39B, DDX3X, DDX3Y, DDX42, DDX5, DDX6, DHX15, DHX30, DHX36, DHX9, DIS3, DNMT1, DPYD, DPYSL3, DRG1, DSTN, DYNC1H1, EDC3, EDC4, EDF1, EEF1A1, EEF1A2, EEF1D, EEF1G, EFHD2, EFTUD2, EIF2A, EIF2S1, EIF3L, EIF3M, EIF4A1, EIF4A2, EIF4E, EIF4G1, EIF4H, EIF5, EIF5B, ELAVL1, EMD, ENO1, ENO3, EPRS1, ERAL1, ERH, ESD, EWSR1, EZR, FAM120A, FAM120C, FAM50A, FARSB, FASN, FBL, FEN1, FKBP4, FLII, FLNA, FLNB, FLNC, FMR1, FSCN1, FUBP1, FUBP3, FUS, FXR1, FXR2, FYTTD1, G3BP1, G3BP2, G6PD, GALK1, GARS1, GART, GCN1, GDI1, GDI2, GFPT1, GIPC1, GMPS, GNB2, GPI, GRB7, GRSF1, GSK3B, GSPT1, GSTP1, GTF2I, H1-2, H1-3, HAT1, HDGF, HDLBP, HKDC1, HNRNPA0, HNRNPA1, HNRNPC, HNRNPD, HNRNPDL, HNRNPH1, HNRNPH2, HNRNPH3, HNRNPL, HNRNPM, HNRNPR, HNRNPU, HNRNPUL1, HSD17B2, HSP90AB1, HSPA2, HSPA4, HSPA8, HSPB1, HSPH1, IGF2BP2, IGF2BP3, ILF3, INF2, IPO5, IPO7, IQGAP1, KARS1, KHDRBS1, KHSRP, KIF5B, KLC2, KPNA2, KPNB1, KRT15, KRT73, KTN1, LANCL1, LAP3, LARP1, LARP4, LARP4B, LASP1, LGALS1, LGALS3, LMNA, LONP1, LRBA, LRRC47, LRRC59, LSG1, LSM14A, LUC7L, LUC7L2, LUC7L3, MAGOH, MAP1B, MAPK1, MAPRE1, MAPRE3, MAT2A, MBNL1, MCM3, MCM5, MCM7, MDH1, METAP2, MICALL1, MIF, MKNK2, MOV10, MRPL37, MRPS30, MRPS5, MRPS7, MRPS9, MSH6, MSI2, MSN, MTHFD1, MTIF2, MTREX, MYADM, MYEF2, MYH10, MYH9, MYOF, NAA15, NANS, NAP1L1, NAP1L4, NAPA, NAPRT, NARS1, NCAPD2, NCBP3, NCOA5, NF2, NLE1, NMT1, NPEPPS, NPM1, NRAP, NSFL1C, NUCLEOLIN, NUDC, NUDT21, NUFIP2, NXF1, OLA1, OR5AK2, PA2G4, PABPC1, PABPC4, PABPN1, PAFAH1B1, PARP1, PCBP1, PCM1, PCNA, PCYT2, PDCD6IP, PDE12, PDIA6, PDS5A, PEG10, PELO, PFKP, PFN1, PGAM4, PGD, PHGDH, PHYHIPL, PLEC, PNN, POLDIP3, PPP1CA, PPP1CB, PPP1CC, PPP2R1A, PRDX6, PRKDC, PRMT1, PRPF19, PRPF40A, PRPF6, PRPF8, PRPS2, PSMC2, PSMD11, PSMD2, PSMD5, PSPC1, PTBP1, PTBP3, PTCD3, PUF60, PUM1, PUM2, PURA, PURB, PUS1, PYM1, QARS1, QKI, RACK1, RALY, RAN, RARS1, RAVER2, RBFOX2, RBM10, RBM12B, RBM15, RBM25, RBM26, RBM3, RBM39, RBM45, RBM47, RBM4B, RBM8A, RBMS1, RBMS2, RBPMS, RCC1, RCC2, RCOR2, RNF213, RNH1, RNMT, RO60, RPA1, RPL10A, RPL5, RPL8, RPLP0, RPS16, RPS23, RPS3, RPS3A, RPS4X, RPS5, RPS6, RPSA, RRBP1, RRM1, RTCA, RTCB, RTRAF, RUVBL2, S100A4, S100A6, SAFB, SAFB2, SARNP, SBDS, SCIN, SEPTIN10, SEPTIN11, SEPTIN2, SEPTIN7, SEPTIN9, SERBP1, SERPINH1, SF1, SF3A1, SF3B1, SF3B2, SF3B3, SFPQ, SHFL, SHMT1, SLTM, SMARCA5, SMC2, SMC4, SND1, SNRNP200, SNRNP70, SNRPA, SNRPB, SNRPD2, SNRPD3, SORBS3, SPATS2L, SPTAN1, SPTBN1, SQSTM1, SRBD1, SRP14, SRRM1, SRRM2, SRRT, SRSF1, SRSF12, SRSF2, SRSF3, SRSF4, SRSF5, SRSF6, SRSF7, SRSF9, SSB, SSRP1, ST13, STAT1, STAU1, STAU2, STIP1, STRAP, STRBP, SUGP2, SUGT1, SUPT16H, SYNCRIP, TAF15, TAGLN2, TBCB, TBCD, TBL2, TCP1, TES, TGM2, THRAP3, THUMPD1, TIA1, TIAL1, TKT, TLN1, TMEM209, TNPO1, TPI1, TPT1, TRA2A, TRA2B, TRIM25, TRIM28, TRIM56, TSLIG3B, TUBA1A, TUBA1C, TUBB6, TXNL1, U2AF2, UBA1, UBAP2L, UBR4, UGDH, UPF1, UPP1, USO1, USP14, VARS1, VCL, VCP, VIM, VTA1, WDR1, XPO1, XRCC5, XRCC6, XRN2, YBX3, YLPM1, YTHDC1, YTHDF2, YTHDF3, YWHAB, YWHAG, YWHAH, YWHAQ, YWHAZ, ZC3H4, ZC3H7A, ZC3HAV1, ZC3HAV1L, ZCCHC3, ZFR, ZNF326, ZNF385B, ZNF438, ZNF638
